Paper: PMC5860705
Gene lists read by software from the paper's tables and supplementary files (Rummagene). Names were converted to human gene symbols, whatever the organism studied; row order is not kept.

Column: pone.0194282.s008.xlsx-S7_Table-Unnamed_9
Caption: were annotated and some of them have been confirmed to associate with histone modification (**S7 Table**)  The genes in the SV hotspot on chrX of GZP.(XLSX)  Click here for additional data file
Genes (25): MSN NBDY AR KLF8 KDM6A EFHC2 TRO DGAT2L6 HDAC8 SHROOM4 ZC3H12B MTMR8 DGKK YIPF6 STARD8 OPHN1 RP2 WNK3 EDA PHKA1 PJA1 HUWE1 PFKFB1 AWAT1 PHF8

Column: pone.0194282.s012.xlsx-S11_Table-Unnamed_1
Caption: higher in XP than the LW, DU, KL, LB, QB, GL and RC breeds (**S11 Table**)  The frequency of the six genes distributed in the pig populations.(XLSX)  Click here for additional data file
Genes (6): AKT3 GSK3B IGF2BP3 INO80 MEF2C APOD

Column: pone.0194282.s011.xlsx-S10_Table-Unnamed_8
Caption: some well-known genes such as APOD, INO80, IGF2BP3, GSK3B, AKT3, MEF2C, and so on (**S10 Table**)  Candidate genes associated with the body configuration in Xiang pig.(XLSX)  Click here for additional data file
Genes (50): DPYS PANK3 HK2 ATP6V0A2 DNER PRKAG2 IGF2BP3 POLR3A FOXO3 ALG6 MEF2C TGFB2 LCLAT1 AMACR PLCB1 INPP5F QRSL1 CTSB MED1 TPK1 LAMA4 TFCP2L1 GALNT10 CRADD DGKK APP SARDH NTF3 INO80 NMRK1 GMDS TKT DBT EPS15 GDF7 GALNTL5 APOD BMP5 LAMC3 FCSK GSK3B AKT3 PLCB4 APOA5 PAFAH1B1 HYAL3 XYLT1 DGKH MLXIPL ABAT
